Paper: PMC7018512
Source: Rummagene, which extracts columns of genes from supplementary tables. Genes are given as human symbols even where the study used another organism, and not in the table's order.

Column: elife-53910.nxml--BBS_gene
Caption: Mutations at the BBS4-BBS1 and BBS8-BBS9 interfaces (**Table 3**)  Disease-causing variants at the interface between BBSome subunits.Only mutations that sit at the interface between BBSome subunits and likely have an influence on the stability of the complex have been analyzedBBS1BBS4BBS8BBS9BBS18
Genes (5): BBIP1 BBS1 BBS4 BBS9 TTC8
